Paper: PMC6935446
Gene lists read by software from the paper's tables and supplementary files (Rummagene). Names were converted to human gene symbols, whatever the organism studied; row order is not kept.

Column: 9705929.f1.docx-0-Gene
Caption: Supplementary Figure 1: quantification of the protein levels of cartilage matrix components and matrix-degrading enzymes in melatonin-treated chondrocytes. Supplementary Figure 2: quantification of the protein levels of matrix-degrading enzymes in antago miR-140-treated chondrocytes. Supplementary Table 1: Primers used for real-time PCR. Supplementary Table 2: microRNA expression profiles of human articular chondrocytes in response to melatonin treatment. Supplementary experimental procedures: the protocols of cell proliferation, immunofluorescence, Western blotting, immunohistochemistry, microarray, and miRNA expression analysis  Click here for additional data file
Genes (6): GAPDH, ADAMTS4, MMP9, ADAMTS5, MMP13, COL2A1
